Paper: PMC7399315
Source: Rummagene, which extracts columns of genes from supplementary tables. Genes are given as human symbols even where the study used another organism, and not in the table's order.

Column: jvms-82-978.nxml--Gene
Caption: Osaka, Japan. CYP1–CYP3 primer sets designed in our previous study [16] are shown in **Table 1**  Primer sets for quantitative RT-PCR analysisGAPDHACTBCYP1A1CYP1A2CYP1B1CYP2A13CYP2B11CYP2C41CYP2D6CYP2E1CYP2E2CYP2F2CYP2F5CYP2J2CYP2S1CYP2U1CYP3A12CYP3A131CYP3A132
Genes (11): CYP1B1, GAPDH, CYP2U1, CYP2D6, CYP1A1, CYP2S1, CYP2J2, CYP1A2, CYP2A13, ACTB, CYP2E1
